Paper: PMC11759451
Source: Rummagene, which extracts columns of genes from supplementary tables. Genes are given as human symbols even where the study used another organism, and not in the table's order.

Column: 12974_2025_3342_MOESM1_ESM.docx-1-Senses
Genes (7): IRF8 BACH2 IRF4 MAP3K14 XBP1 GAPDH ZBTB20
